Source: Rummagene, which extracts columns of genes from supplementary tables. Genes are given as human symbols even where the study used another organism, and not in the table's order.

Genes (29): CUX2, PAX9, EOMES, TBX21, NFATC2, BHLHE40, RUNX3, MEIS3, NR4A1, GFI1, GATA3, FOXO1, SOX12, MEIS2, THRB, MAFF, HSF4, ARID5B, BATF, HOXB7, MSX1, TCF7, FOXO6, BHLHE41, KLF1, MYC, BACH2, GSC, NPAS2
Column: 41598_2021_91811_MOESM2_ESM.xlsx-Supplementary_Table_S1-Unnamed_2
Caption: the gene based on the methylation state of the DMP (Fig. 2c, Supplementary Table **S1**)  Supplementary Tables

Genes (188): IL17RE, RAB11FIP5, SHANK1, CNN3, C1orf21, SLC7A3, IFNG, GRM2, SATB1, DGKK, SFRP5, IKZF2, KRT2, BMERB1, TPPP, FHAD1, WNT9A, CARMIL3, GNAI1, MSC, NEFL, EDA, IGFBP3, PCBP4, CCDC188, CMKLR1, N4BP3, ARC, NPTX1, LUM, RTL5, ZC3H12D, LEF1, ISM1, TFR2, DMWD, GPRASP1, CCR4, KLKB1, PODXL2, ADAMTSL5, NRCAM, STAC2, SYT11, F2R, ARMCX2, LDHD, NOG, FBLN2, EDN3, NUAK1, GPR153, MAMLD1, LGMN, SMARCA1, SIRPG, PDE4A, IL6ST, ADGRA3, ZSWIM5, CYP4F12, HPGD, EVC, HSF4, RASGRF2, SPTBN5, NT5E, FLNB, RASGEF1A, TRIM46, DUSP4, PATL2, PRXL2A, CCR7, WNT10A, FOXP3, NMUR1, AGBL3, ABCA3, ABLIM1, KIF21A, AMIGO1, ITGA6, MEOX1, CHN1, REG4, PDGFRB, KCNMB4, NUCB2, ZNF572, CCL4L2, NBEA, GRM4, CD8B, EPB41L4A, PXDN, TPRG1, APOBEC3H, ALDOB, TTC16, TAF4B, RNF207, CCR8, NAP1L2, FOXJ1, FCGBP, PRSS23, CBX2, CAMK4, ST8SIA1, CEP41, CACHD1, FRMPD3, TXNRD3, GPRASP2, STYK1, PI16, SPEG, RETREG1, CIMAP2, OBSCN, EDARADD, DRAXIN, CNKSR2, EDAR, PLAG1, LRRN3, SYNGR3, PDE9A, TIGIT, JAKMIP1, CERCAM, ROBO1, NPM3, NREP, PHLDA3, GPC3, SHC2, TEK, MAMDC4, ASIC1, B3GAT1, PCDHGA6, TBC1D8B, BFSP1, SLC16A10, MANEAL, SLC4A10, EFNA1, GNAO1, PRR5L, DNAH6, HOXA1, KIAA1671, ADGRG1, LYRM4, MEST, NINL, GIPR, CES3, PLXDC1, NELL2, SERPINE2, MUC12, CD70, CD248, ADAM12, PPP2R2B, ZFYVE28, TNIP3, TBXA2R, OXNAD1, CX3CR1, LAG3, ZBED3, MYO6, ARHGEF4, LMO7, MMP28, TOGARAM2, FCRL6, AJM1, RGS9, ST8SIA6, TMIGD2, GPA33, SCML1, LDLRAP1
Column: 41598_2021_91811_MOESM2_ESM.xlsx-Supplementary_Table_S2-gene_symbol
Caption: the gene based on the methylation state of the DMP (Fig. 2c, Supplementary Table **S1**)  Supplementary Tables

Genes (8): JUN, KLF4, FOXJ3, NFYB, ZBTB33, GMEB1, ZEB1, NR3C2
Column: 41598_2021_Article_91811.nxml--Candidate_target
Caption: genes are regulated in the direction of accelerating aging or promoting aging-related diseases (Table **2**)  Aging-related phenotypes regulated downstream of JUNNFATC2GATA3MYBL2RREB1TERF2HSF1**PPARADNMT1SIX5ZBTB4*

Genes (8): TERF2, SIX5, NFATC2, RREB1, DNMT1, PPARA, GATA3, MYBL2
Column: 41598_2021_Article_91811.nxml--Downstream_gene

Paper: PMC8192508
